Paper: PMC4556460
Gene lists read by software from the paper's tables and supplementary files (Rummagene). Names were converted to human gene symbols, whatever the organism studied; row order is not kept.

Column: pone.0136379.s004.docx-0-Gene
Caption: Hardy-Weinberg Equilibrium Estimates and allele frequencies of SNPS significantly associated with the Upper Quartile of Plasminogen Activator Inhibitor-1 (PAI-1) Distribution.(DOCX)  Click here for additional data file
Genes (14): ADAMTS12, COL16A1, TAGAP, TREH, PER3, C1QTNF8, EXT2, FAM161B, CEP95, SLC15A2, DBH, FHAD1, P2RX7, NID2

Column: pone.0136379.s001.docx-0-Gene
Caption: < 10−5 using standard linear regression models adjusted for the same covariates as above (**S1 Table**)  Corresponding Standard Linear Regression Results for SNPs found to be significantly associated with Plasminogen Activator Inhibitor-1 (PAI-1) levels by Median Regression.(DOCX)  Click here for additional data file
Genes (6): LENG8, ARSB, LENG9, CPA2, SERPINE1, SLC7A11

Column: pone.0136379.s005.docx-0-Gene
Caption: Genotypic Distribution of SNPs significantly associated with the Upper Quartile of the Plasminogen Activator Inhibitor 1 (PAI-1) Distribution.(DOCX)  Click here for additional data file
Genes (15): SLC15A2, ADAMTS12, DBH, FHAD1, CEP95, TREH, COL16A1, P2RX7, TAGAP, C1QTNF8, FAM161B, NID2, PER3, EXT2, DEFB132
